Paper: PMC5325338
Source: Rummagene, which extracts columns of genes from supplementary tables. Genes are given as human symbols even where the study used another organism, and not in the table's order.

Column: oncotarget-07-62939.nxml--ECM
Caption: expression levels of their cognate laminin or collagen receptors such as the integrins (Table **1**)  Correlation of mRNA levels of ECM receptors and cell adhesionCollagen IITGA2ITGA10DDR1DDR2ITGAXITGB1Collagen IVHyaluronanLamininITGA3ITGA6ITGA7ITGB4FibronectinITGA5ITGA8ITGAVITGA2BCD44ITGB3ITGB6ITGB7ITGB8Tenascin C
Genes (19): ITGA2B, DDR1, ITGAX, ITGB6, ITGA6, ITGB7, ITGB3, ITGA10, DDR2, ITGB1, ITGA7, ITGAV, ITGA2, ITGB4, ITGA5, CD44, ITGA3, ITGA8, ITGB8
